Paper: PMC7507681
Gene lists read by software from the paper's tables and supplementary files (Rummagene). Names were converted to human gene symbols, whatever the organism studied; row order is not kept.

Column: 12920_2020_794_MOESM7_ESM.docx-0-Gene
Caption: activation, and pathway-independent mechanisms such as tumor microenvironment, epithelial-mesenchymal transition (EMT) or epigenetic modulation [**2**]  Additional file 7: Table S2. SNAP2 analysis to predict the protein function alteration of the mutations in post-TKI resistance
Genes (49): EWSR1 TEK NCOR1 TP53 GLI2 DPYD FAM135B TCF7L2 RHOA KDM5A FAT3 NTRK3 KDM6A SMARCA4 CDK8 NRG3 CREBBP ADGRA2 NFIB ACVR1B ERBB3 IKZF1 CHD4 FANCD2 EP300 TERT EXT1 ZNF703 ARID1B CSNK1A1 KAT6A FLT1 ETV1 ARID1A CDK12 AKT3 NF1 RANBP2 SSX1 NSD1 PLAG1 FOXP1 DICER1 NKX2-1 CDK6 ARHGAP26 IGF2 EPHA5 CUL3

Column: 12920_2020_794_MOESM6_ESM.xlsx-Panel_1_gene_list-Supplementary_table_1_Panel_1_gene_list
Caption: manufacturer’s protocols. NGS panel assay was performed against 365 common cancer-related genes (Suppl Tab. **1**)  Additional file 6: Table S1. Panel 1 gene list
Genes (365): ADAM29 TBX3 SMARCB1 LMO1 RPTOR PTK2 EMSY XIAP GSK3B APC GLI1 SDHB RAF1 NOTCH1 CHD2 PMS2 CDKN2A MDM2 TSHR TYK2 PIK3CD EPHA5 GATA3 SMAD4 LRP1B SPEN CDK8 DICER1 GRIN2A PTK6 FGFR3 RBM10 MDM4 ATM CDK12 ABL1 PIK3R2 CHD4 HNF1A FLCN FOXL2 GATA1 CUL3 CDH1 SRC TIE1 AURKB JAK2 FANCA PREX2 NF1 BCL6 BAP1 RANBP2 BCL2L1 LYN BRCA1 CDKN2B AKT2 NRAS CD274 ARID1B NTRK3 TNFSF11 KMT2D SPTA1 EPHA3 ARID2 WT1 DDR2 TOP1 NRG3 XPO1 SMAD3 ZNF703 EPHA7 MEN1 ARAF ARID1A IRF4 MAGI2 STAG2 TSC1 FGF23 LRP1 QKI BARD1 PDCD1LG2 FANCE ERCC1 EGFR MRE11 SPOP WEE1 TENT5C CDKN1B EZH2 MTOR MLH1 POLE EPHA2 KDM5A ROCK2 MYC LCK GATA6 TSC2 SOCS1 BLK SMO GLI3 MSH2 FGFR1 CIC FOXP1 YES1 SETD2 IRS2 HGF KDM5C PIK3R1 NOTCH2 SDHC TCF7L2 CSK H3-3A KMT2C MED12 ABL2 SDHD MSH6 SYK MAP2K1 FGF6 HRAS VHL GNAS NFE2L2 SDHA AXL ITK NRG1 RICTOR CREBBP ESR1 CBFB FGF19 INPP4B CCND1 ADGRA2 PAK3 PDGFRB FLT1 WEE2 TGFBR1 NOTCH3 KEL RXRA KDR ALK TAF1 LIMK1 BIRC5 MS4A1 JAK1 FUBP1 NTRK2 GATA2 LZTR1 PIK3C2B CDC73 FLT3 STK24 BCL2L2 CRKL MYCL FRS2 RUNX1T1 FANCF AKT3 TNFAIP3 KIT CCNE1 GNAQ BTG1 MYD88 PRKCI EPHB1 CTCF RAD51 FAM135B PDGFRA PPP2R1A IGF1R FYN SMAD2 NSD1 CYLD CHEK2 RNF43 PIK3CG FGF3 KMT2A MAP4K5 GABRA6 CBL TET2 JUN ZBTB2 CDK6 IKBKE ARFRP1 PBRM1 IRF2 ERBB2 CD79B INHBA GID4 FGF4 FGFR2 HCK ATRX CDK4 CCND3 TOP2A MET PRKDC ERBB3 CSNK1A1 GATA4 PRKAR1A AMER1 ZNF217 BRD4 RARA MUTYH CCND2 MCL1 FBXW7 BMX PIK3CB ERBB4 HSD3B1 PAX5 NF2 PLA2G1B NFKBIA KRAS FGF14 CRLF2 ERRFI1 BRIP1 SUFU RUNX1 TNK2 GNA13 MPL STAT3 EGF SF3B1 SOX10 MYCN SLIT2 MAP2K2 ERG DDR1 SIK1 PRDM1 BLM ACVR2A PLCG2 FGR GNA11 IL7R CDKN1A BRAF BCORL1 KDM6A FLT4 EP300 MAP2K4 SNCAIP CXCR4 CDKN2C IGF2 DOT1L TEK CARD11 TP53 NKX2-1 TGFBR2 KLHL6 MST1R AXIN1 FANCL ZNF750 PDK1 RB1 JAK3 NTRK1 FANCD2 ROS1 AURKA BCL2 ATR PTPN11 MEF2B CRBN HSP90AA1 SOX9 SMARCA4 NUP93 IKZF1 FANCG CTNNA1 DAXX MAP3K1 PRKN BRCA2 BTK STK11 ACVR1B SRMS KAT6A RAC1 PTEN KEAP1 FAT1 ROCK1 STAT4 POLD1 FANCC FGF10 GLI2 TNFRSF14 NEK11 CHEK1 U2AF1 AR PTCH1 SOX2 AKT1 BCOR CCN6 CD79A RAD50 ASXL1 PRSS8 IDH2 FGFR4 GRM3 FH CEBPA PIK3CA RET VEGFA PKD2 DNMT3A NPM1 CTNNB1 IDH1 PALB2 MITF FAS CSF1R

Column: 12920_2020_Article_794.nxml--Gene_Name
Caption: assay and WES at the baseline of pazopanib treatment, both using tumor tissue DNA (Panel**1**)  Comparison of genomic alterations pre- and post-pazopanib resistancecDNA changeFGFR3ACVR1BADGRA2AKT3ARHGAP26ARID1Ac.780_782delCTCc.1040_1041insAGCc.457C > GARID1Bc.884G > Ac.1437G > Ac.1189 T > GATMCDK12CDK6CDK8CHD4CREBBPCSNK1A1CUL3DICER1DPYDc.229A > GEP300EPHA5ERBB3ETV1EWSR1c.988A > CEXT1FAM135BFANCD2c.859C > TFAT3FLT1FOXP1GATA6GLI2HRASIGF2IKZF1KAT6AKDM5AKDM6ALIMK1LRP1NCOR1NF1NFIBNKX2–1NRG3NSD1c.158 T > CNTRK3PLAG1RANBP2RHOASMARCA4SSX1TCF7L2TEKTERTTP53ZNF703
Genes (54): TCF7L2 EXT1 ATM CREBBP SSX1 ARID1A FLT1 ERBB3 FAM135B EPHA5 LRP1 AKT3 FGFR3 SMARCA4 TEK NF1 GLI2 CSNK1A1 EWSR1 FOXP1 RHOA IGF2 NFIB ARHGAP26 RANBP2 NRG3 CDK6 NSD1 DICER1 ARID1B HRAS NCOR1 IKZF1 NTRK3 KDM5A DPYD KAT6A TP53 CDK8 PLAG1 ACVR1B CUL3 ETV1 GATA6 EP300 KDM6A CHD4 TERT LIMK1 ADGRA2 ZNF703 FANCD2 FAT3 CDK12
